Paper: PMC3008711
Source: Rummagene, which extracts columns of genes from supplementary tables. Genes are given as human symbols even where the study used another organism, and not in the table's order.

Column: mv-v16-2765.nxml--Gene
Caption: Primer Express 1.0 software (Applied Biosystems, Foster City, CA). The sequences are presented in **Table 1**  Taqman primer/probe sets for ADAM and ADAMTS family membersADAM 8ADAM9ADAM10ADAM12ADAM15ADAM17ADAM19ADAM28ADAMTS1ADAMTS2ADAMTS3ADAMTS4
Genes (11): ADAMTS2, ADAM15, ADAMTS4, ADAMTS3, ADAM12, ADAM28, ADAM19, ADAM10, ADAM9, ADAMTS1, ADAM17
